Paper: PMC11057677
Source: Rummagene, which extracts columns of genes from supplementary tables. Genes are given as human symbols even where the study used another organism, and not in the table's order.

Column: KMAB_A_2339582_SM7748.docx-1-Antibody_1
Genes (6): IMPDH1, PDCD2, RHO, RP1, RP2, RP9
